Source: Rummagene, which extracts columns of genes from supplementary tables. Genes are given as human symbols even where the study used another organism, and not in the table's order.

Genes (12): C12orf57, TBL1XR1, C6, C9, C7, C4A, PLAC8, C3, C2, C5, SUPT20H, BBS9
Column: 41419_2025_8340_MOESM1_ESM.docx-0-Cluster

Paper: PMC12847786
